Source: Rummagene, which extracts columns of genes from supplementary tables. Genes are given as human symbols even where the study used another organism, and not in the table's order.

Genes (17): IL10, TNF, SIGLEC1, IL6, PTPRC, CD19, CXCR5, NCR1, CD4, KLRC2, CD40LG, IL2, IL4, CD27, CD14, CD8A, NCAM1
Column: Table_1.docx-1-Marker_
Caption: 2 h post stimulation. Cells were stained with surface markers for 30 min ( **Table S1**)  Click here for additional data file

Paper: PMC10350672
